Paper: PMC3738137
Source: Rummagene, which extracts columns of genes from supplementary tables. Genes are given as human symbols even where the study used another organism, and not in the table's order.

Column: bjc2013359x6.pdf-0-Probabilityb
Caption: Click here for additional data file
Genes (53): ABCA3 ADAMTS18 BRDT BTBD7 CCSER1 CDC42BPG CFAP65 CKAP5 CKMT1B CPD CUL1 CUX1 DCDC1 DGKZ DNM2 DOCK5 DUSP6 ERMAP FAM120B FASTKD2 GARNL3 GCN1 HACE1 HELLS HK1 HUNK LIPN MAP1A MAP1B MAP7D2 MED12L MED14 MPO NCAPG2 NLRC5 NRXN1 NSD1 OBSCN PSMD2 PTPN22 RFX2 RHOT2 SBF2 SKIDA1 SPATA13 TIE1 TMCC1 UAP1L1 UBE3B VIRMA VWA3B WARS1 XIRP2

Column: bjc2013359x6.pdf-2-DOC10
Caption: Click here for additional data file
Genes (66): ADAMTS4 ANKRD35 CARS2 CCDC136 CCNB3 CDC42BPA CLIP2 COPB2 CPD DIP2B DMD DNAH6 EML5 EPC2 EPHB2 FAM120A FASN FBXO9 FER FERMT2 FLNB GAS2L3 GLDC HEATR1 HELLS ICE1 ITGA11 KAT7 KMO LCP1 LRP1 LRRK2 LYST MCM7 MCMDC2 NDST4 NFASC NRXN2 NUP107 PAPPA PHACTR4 PIWIL3 PLCE1 PODN PPFIA3 PTPN21 RFX8 RLF RSBN1 SAXO4 SLIT3 SMC2 SMC3 SORL1 SPTBN4 TBC1D15 TBC1D9 TDRD9 TLN2 TMEM131L TRIM33 TRPM2 TTF2 TTLL5 UNC13A WDR64

Column: bjc2013359x6.pdf-3-NFKB2
Caption: Click here for additional data file
Genes (61): ABCA4 ABLIM1 ADAMTS9 ARHGAP21 ARHGEF40 ARMC2 BDP1 BLTP3B BRPF1 CFLAR CIT DBF4B DDR1 DENND3 DIS3L ECPAS EFTUD2 EVC2 FBXO40 FLNB GANAB GPR179 HIF3A HTT KIF15 KIF3A MTOR NLRP2 PARD3B PDZD7 PI4KA PIAS1 PKP4 PLA2G4A PLEKHG5 RGPD4 RPGRIP1L SCFD1 SHROOM3 SMTN STAB1 STAG2 SYVN1 TBC1D9 TET2 TLL1 TMEM131L TNXB TOGARAM2 TRIM4 TRIT1 TRPM3 USP54 VPS11 VWA8 XIRP1 XPO7 ZAN ZBTB18 ZFPM2 ZNF614

Column: bjc2013359x6.pdf-4-TRPS1
Caption: Click here for additional data file
Genes (61): ADAR AKAP9 ARID4A ASTN1 BRPF3 BTBD7 C5 CAPRIN2 CCDC27 CPSF1 DGKQ DIDO1 DOCK10 EHBP1L1 EML5 FLNA FLNB GLG1 GLI3 GTF2IRD1 HAL HEATR1 HEATR5B IFT172 IGSF22 KIF15 KNL1 KRT1 LATS2 MACF1 MIA3 MMS22L MUC5AC MYO16 NSD1 ODF2 PAF1 PDCD11 PHEX PLK4 PRDM2 PTGS1 PTPRB PTPRF RNF213 RPRD2 RRBP1 SACK1C SAXO6 SLIT3 SPTBN1 TBL3 TEX14 TMC7 TOGARAM2 UNC13B USP54 XAB2 ZNF518A ZNF644 ZYG11B

Column: bjc2013359x6.pdf-5-CSAD
Caption: Click here for additional data file
Genes (13): BDP1 CACNA2D3 CHGB CRYAB CTNNA2 EHBP1L1 KRT36 LOXHD1 MFN1 MYO1G RGPD3 SYTL2 UNC13B

Column: bjc2013359x6.pdf-6-Probabilityb
Caption: Click here for additional data file
Genes (42): ABCF1 AFF1 AGBL2 ALB APOL3 ATXN3 DCAF6 DES DOCK10 EPB41 ERAP2 MASP1 MCMDC2 MICALL2 MIPEP MMP1 NMT2 NT5DC2 OSBPL8 PACS2 PADI2 PARP12 PCNX2 PEAK1 PIAS1 PIBF1 PISD RNF19B SEMA3C SEMA4A SEMA4C SGCB SMARCA1 STK4 STRN TNRC6A TRIM5 TSC1 VCL VIL1 VIM VIRMA

Column: bjc2013359x6.pdf-7-DMTF1
Caption: Click here for additional data file
Genes (60): ABLIM2 ACTRT1 AFG2A AMPD3 ATP9A CDC40 CELF2 CEP290 CEP57L1 CHGA CHSY3 CLASP2 CLEC4A CUL1 DDHD2 DDX4 DICER1 DLGAP5 DPCD ELP3 EXOC1 FAM120B GRK7 HGF KANSL1L KDM4D KIF13B KRT10 KRT9 MAT2B MMP16 MVK NAA16 NRG1 NRP1 PGM2L1 PIAS2 POC1A POLK PPP2R1B PTGIS RASSF6 RHBDF2 RHOBTB3 SFXN1 SHC4 SNX13 SUCO SYTL3 TBC1D24 TEKT4 TPCN1 TRIM17 TRO TRPC6 TSGA10 TTC17 VPS53 WDR26 ZNF229

Column: bjc2013359x6.pdf-9-Unnamed_4
Caption: Click here for additional data file
Genes (38): ANGPT2 ANXA2 APOL2 ARFIP1 AURKA BTK CDC20B CHCT1 DNMT3B ENO1 FAM184A FAS GAPDH GRAMD2A GTSF1L IL10RB MTERF2 NIF3L1 PDLIM3 PGM5 PHC2 PPP1R42 PTCD3 RCOR3 RPN1 RUFY3 SKIC2 SNRPB2 SPOCK2 SPTB TPTE2 TSNARE1 TUBD1 TWF1 UHRF1 VBP1 YLPM1 ZMYM6

Column: bjc2013359x6.pdf-10-GBP2
Caption: Click here for additional data file
Genes (58): ALB APOL1 APOL2 CALB2 CLIC2 CNTN4 CSF1 CXorf38 CYP26B1 DPM1 DPPA2 DUSP1 F9 FAM111A FMR1 GLIS3 GLOD4 HELLS HLA-DRB5 HSPA13 JAK3 KCTD12 KRT19 MAD2L2 MET MIS18BP1 MPRIP MSL2 NOP16 NT5C1B PDK3 PTCD3 RAB3IL1 RBFOX1 REXO4 RFC5 RIT2 RYK SDF4 SERPINB11 SH3KBP1 SLC35A1 SNRPB2 STOML2 SULT1A3 SUMO3 TNFRSF11B TNXB TPM2 TPM3 TRIM5 TUBD1 UBR1 USP16 VIM ZFAND2B ZNF18 ZNF662

Column: bjc2013359x6.pdf-12-Unnamed_6
Caption: Click here for additional data file
Genes (38): AKAP9 APOL1 ATG4A CD22 CPXM2 CREBZF DAPK2 EXOC1 EZH2 FOXM1 GAS6 HAUS8 HGH1 HTRA1 JCAD KRI1 MICA MIPOL1 MPP4 MTRR MYH14 MYOM3 NSG1 P4HB PDE12 PRIM1 RNF115 SERPINB12 TBC1D15 TFRC TMEFF2 TNFRSF10C TPM2 TPM3 TSGA10 TUBB2B ZFYVE19 ZMYND12

Column: bjc2013359a.pdf-2-Centiscape_scatter_plot_view
Genes (7): ACTA1 HNF4A MAX MYC TP53 UCP2 ZBTB16
